Paper: PMC12531030
Gene lists read by software from the paper's tables and supplementary files (Rummagene). Names were converted to human gene symbols, whatever the organism studied; row order is not kept.

Column: fimmu-16-1643427.nxml-Table_1-Gene_name
Genes (19): IL18, IL10, IFNB1, RIGI, IL1B, IL33, CSF2, CCL4, ACTB, TGFB1, IL6, IFNG, TNF, CCL2, CCL3, NOD1, CLEC7A, TLR2, IL4
